Paper: PMC9464652
Source: Rummagene, which extracts columns of genes from supplementary tables. Genes are given as human symbols even where the study used another organism, and not in the table's order.

Column: mmc2.xlsx-T_geneList-PARP3
Caption: Supplementary data 2
Genes (229): AHCY, AHR, AIRE, ATM, ATP11C, BAD, BANK1, BCL2, BCL6, BLK, BST1, BTK, CARD11, CASP3, CBFB, CBLB, CCL11, CCL3, CCL4, CCL5, CCR1, CCR2, CCR3, CCR4, CCR5, CCR7, CD19, CD2, CD22, CD247, CD27, CD274, CD28, CD300A, CD320, CD38, CD3D, CD3E, CD3G, CD4, CD40, CD40LG, CD46, CD70, CD74, CD81, CDKN1A, CHRNB2, CLC, CLCF1, CR1, CSF2, CTLA4, CXCL13, CXCR3, CXCR4, DROSHA, DUSP10, EDA, EDA2R, EDAR, EDARADD, EXOSC3, EXOSC6, FANCA, FANCD2, FASLG, FCGR2B, FCRL3, FOXJ1, FOXP3, FUT7, GJA1, GPR183, HAVCR2, HLA-B, HLA-DRA, HLA-DRB1, HLA-G, HMCES, HMGB1, HMGB3, ICAM1, IDO1, IFNG, IFNGR1, IFNGR2, IGL, IGLL1, IGLL5, IKZF3, IL10, IL12A, IL12B, IL12RB1, IL12RB2, IL13, IL18R1, IL2, IL21, IL27RA, IL2RA, IL4, IL4R, IL5, IL6, IL7, INHA, INHBA, INPP5D, IRAK3, IRF1, IRS2, ITGAL, ITGB2, JAK2, KAT2A, KMT5B, KMT5C, LAG3, LAPTM5, LGALS9, LILRB2, LILRB4, LOC102724971, LTA, LYN, MAD2L2, MARCHF7, MDK, MEF2C, MIF, MLH1, MMP14, MNDA, MSH2, MZB1, NCKAP1L, NDFIP1, NFAM1, NFATC2, NOD2, NOS2, NSD2, PAWR, PAXIP1, PCID2, PELI1, PHLPP1, PKN1, PLA2G2D, PPP2R3C, PTGES, PTPN6, PTPRC, RC3H1, RIF1, RUNX1, S100A8, S100A9, SAMSN1, SASH3, SFRP1, SH3KBP1, SHLD1, SHLD2, SHLD3, SLAMF8, SLC15A4, SLC39A10, SOCS1, SOX12, STAT4, STAT5B, SUPT6H, SYK, TBC1D10C, TBX21, TFRC, TGFB1, TGFB2, TGFB3, TGFBR2, THBS1, THOC1, THY1, TICAM1, TIRAP, TLR4, TLR9, TNF, TNFAIP3, TNFRSF11B, TNFRSF13B, TNFRSF13C, TNFRSF14, TNFRSF17, TNFRSF18, TNFRSF1A, TNFRSF1B, TNFRSF21, TNFRSF25, TNFRSF4, TNFRSF6B, TNFRSF8, TNFRSF9, TNFSF11, TNFSF13, TNFSF13B, TNFSF14, TNFSF15, TNFSF18, TNFSF4, TNFSF8, TNFSF9, TNIP2, TOX, TP53BP1, TYK2, TYROBP, UNC13D, VAV3, VCAM1, VNN1, VSIR, WNT3A, XBP1, ZFP36L1, ZFP36L2

Column: mmc4.xlsx-geneCoef-Gene
Caption: Supplementary data 4
Genes (12): CCR7, CD247, EXOSC6, IL10, INPP5D, NDFIP1, P2RY14, P2RY6, SH3KBP1, SLC15A4, THBS1, TNFRSF25

Column: mmc3.xlsx-N_geneList-LILRB1
Caption: Supplementary data 3
Genes (21): CNR1, CRH, GPR17, HRH3, HTR1A, HTR1B, LPAR4, LPAR6, MAOB, P2RX1, P2RY1, P2RY10, P2RY11, P2RY12, P2RY13, P2RY14, P2RY2, P2RY4, P2RY6, SLC6A4, SYK
